Paper: PMC4265278
Source: Rummagene, which extracts columns of genes from supplementary tables. Genes are given as human symbols even where the study used another organism, and not in the table's order.

Column: ics0036-0253.nxml--Gene_symbol
Caption: affected more than 10-fold, RA was shown to affect 8 genes more than 10-fold (Table**2**)  The 8 genes that were stimulated more than 10-fold by topical application of RAFMO2SAMD9CEACAM6KRT4CYP26A1C10orf54DHRS9LCN2
Genes (8): FMO2 KRT4 SAMD9 LCN2 DHRS9 CEACAM6 CYP26A1 VSIR
